Paper: PMC11494677
Source: Rummagene, which extracts columns of genes from supplementary tables. Genes are given as human symbols even where the study used another organism, and not in the table's order.

Column: 40123_2024_Article_1032.nxml-Table_2-Primer
Genes (11): LUM, FOSL2, PAX6, COL5A1, FABP5, COL1A1, GUSB, ADH7, TBP, ABCG2, DSG1

Column: 40123_2024_Article_1032.nxml-Table_3-Antibody
Genes (8): FOSL2, PAX6, LUM, COL5A1, FABP5, DSG1, ADH7, COL1A1
